Paper: PMC9404576
Gene lists read by software from the paper's tables and supplementary files (Rummagene). Names were converted to human gene symbols, whatever the organism studied; row order is not kept.

Column: 13000_2022_Article_1235.nxml--Unnamed_0
Caption: and type II PRCC cases were respectively shown in Supplementary Table S1, S2 and S**3**  Comparison of immunophenotype of papillary renal neoplasm with reverse polarity with type I and type II papillary renal cell carcinomaVimentinEMACK7CD10CA9P504SRCCGATA3PAX8CD117TFE3ALKKi67 (%)
Genes (9): PAX8, KRT7, KIT, CA9, MME, TFE3, AMACR, GATA3, ALK
